Paper: PMC517929
Gene lists read by software from the paper's tables and supplementary files (Rummagene). Names were converted to human gene symbols, whatever the organism studied; row order is not kept.

Column: 1471-2164-5-61-S1.xls-QRTPCR_CT_VALUES-GENE; 1471-2164-5-61-S3.xls-QRTPCR_RATIO_COMPARISON-GENE; 1471-2164-5-61.nxml--Gene; 1471-2164-5-61-S2.xls-QRTPCR_OLIGO_SEQUENCES-GENE
Caption: qrtPCR primer/probe sequences, and corresponding array probe names are available in supplementary material [see **additional files 1**]  Additional File 1This file contains gene names, sample designations, CT values for triplicates, mean CT values, median CT values, standard deviation of replicates, and coefficient of variation of replicates for each gene evaluated by qrtPCR  Click here for file
Genes (22): AKT1, B4GALT7, CDKN1A, CEBPD, COL6A3, COL9A3, COX7A2L, DCP1A, ESR1, FMO3, GALK2, GLDC, MDFIC, NUTF2, PPIE, PRDX3, PRPS1, RPA3, SLIT2, TFCP2L1, TGFA, USF1
